Paper: PMC11348511
Source: Rummagene, which extracts columns of genes from supplementary tables. Genes are given as human symbols even where the study used another organism, and not in the table's order.

Column: CPD-30-1103.nxml-Table_1-Hub_Proteins
Genes (5): MAPK14, TP53, EGFR, SOX2, TGFB1
